Paper: PMC9708595 (part 15 of 25)
Source: Rummagene, which extracts columns of genes from supplementary tables. Genes are given as human symbols even where the study used another organism, and not in the table's order.

Column: 41380_2022_1621_MOESM2_ESM.xlsx-S1-gene_sets-Neuroblasts
Caption: All **1**  Supplementary tables
Genes (1597): SRPX, ENTPD7, CCDC152, ST14, FCRL5, NF2, ZDHHC18, KRT27, DPF2, FOXA2, TMEM35A, FAM131C, SLC17A2, STAP1, HNRNPH3, RBM5, TFAP2A, POGK, ZFP41, PTGDR2, AADAC, TRIB2, CLRN2, TOPAZ1, ITPR3, OLIG3, WDR73, PHC1, DCX, IRX3, MASP2, HYCC1, RHBG, SAP30, AMIGO3, IP6K3, GNB3, ATXN7L2, CTTNBP2NL, CEP128, ART4, BZW2, ATAT1, PLSCR5, RDH8, CFB, CDK5RAP2, ARG1, KCNN1, CDR2, HECW1, BEND4, MSMP, ACTRT2, MYL7, SAMD5, PKDCC, MTA2, MORN4, SCN11A, MMRN1, ABCC12, IGSF3, RBMX, HIPK2, ZNF608, LMO1, ZBTB39, CHD7, TJP3, LHX5, ACOXL, KIF21B, GBP3, NOS2, MCM9, NKX2-2, SEMA6C, PDZRN3, C1QL2, TP53, CLDN23, STK32B, SIRT1, FAM209B, HAUS8, RAVER1, C14orf93, MISP, OR2A25, H3-5, POU3F3, PDE7A, MEFV, SIGLEC1, PRSS22, TAS2R40, NRAP, OR51D1, TEKTIP1, YY2, FOSL1, MFNG, MMP11, PRDM4, DVL3, LHCGR, FOXB1, MAB21L2, PELI1, PCNX3, PIK3R3, BPIFA3, DUOX2, TP53I11, BPIFA2, RHOBTB1, MBNL3, MYBL2, PTGIR, ESM1, IGDCC3, CDK4, FAM171A2, GLB1L2, CTBP1, NKX3-2, AGER, SOX13, TRIM14, KIRREL2, IKZF4, PGK2, POU2F2, PLEKHO1, IL17RE, OR8G1, SOX4, ENC1, KLB, GATA4, TMEM139, MYL2, TMEFF1, MAPK11, OPN1SW, SALL4, MKNK2, MAML3, RBP1, CILP2, EDARADD, CYP4F11, WBP1, SEMA4B, KLF12, PHF6, HDAC7, RIMS3, CLXN, RGS9BP, SLC28A3, BNC1, AGBL5, OR2B11, TPMT, IQCJ, USP3, FGF19, TICRR, CCDC120, KLK15, LHX9, SIM2, RPL37A, ARID1A, OTOR, PRSS55, EPPK1, NKX6-2, ARHGEF37, NEK3, NEMP2, NEUROG3, ARID3B, ZNF250, ITGB1BP2, MARCKSL1, TFAP2B, DBN1, VAV3, SOX14, MEX3B, TRIM6, CRABP1, SETDB2, OTX2, KCNK10, KLRG1, LMTK3, FAM124B, DENND1C, C1orf50, TET3, ZNF428, ZFHX3, NT5DC2, PLPPR3, TBC1D10C, MICAL1, MYH13, RPL28, TBKBP1, OXGR1, MYT1, RND3, RPL37, KNOP1, GDF11, ABCA13, AKNA, TMEM86B, TIGD5, ATP4B, RPL22, CCDC85C, AIM2, DDX21, GULP1, NRP2, CHST6, SH3PXD2B, CD70, CCDC177, LMBR1L, AKNAD1, VDR, ITGA2, HNRNPA0, FGF16, MAP1B, SLC25A30, CSNK1G2, CACNB3, VASH2, AANAT, OR7A5, ZFP90, YBX2, NRM, LENEP, MROH2A, EXO5, FER1L5, SEMA3F, ATXN7L3, SNCAIP, DHRS7C, DMRTA2, MID1, BEND3, HFM1, TMEM145, PCBP4, KCTD5, ZFPM2, CCAR2, MLPH, ZBTB2, ZNF462, CYP27B1, AGXT, RNF2, GGA2, LYPLA2, PMFBP1, KLC4, APOL6, TUBB3, PAPPA, GJC1, CD8A, PATE2, MUC5B, FAM204A, ABHD15, KRT26, TBC1D16, ZNF606, RSBN1, CHRND, ZNF2, RSPO4, CXXC5, CXADR, COTL1, CHTF8, DTX4, ASCL4, CHRNA2, AIRE, SIAH1, SMARCA4, XPR1, TIGD4, E4F1, PHF14, PIGR, H2BC5, PPP1R3A, ZNF768, HNF4G, MAMDC4, TAF5, SVBP, MYO1B, ACVR2A, FAM110A, KCTD8, NARF, FIZ1, SPIRE2, WNT2B, MYCL, SAMD10, NKAIN3, EPHA8, CWC22, CIITA, SATL1, NOD2, VPS72, VEZF1, SALL3, BDKRB2, MN1, FZD1, RPL35, OTOP2, ZC3H7B, OCM, HABP2, ASCL1, DMRT3, CDK15, NEUROD4, OR10G7, GOLM1, ASPDH, ACACB, NHSL1, TAL1, ZNF775, FNDC7, COL10A1, PAX6, GPR132, PRR36, CIRBP, NCKAP5L, CASP3, EPHB1, BMF, SLC5A12, SLC22A12, SPATS2, PALM, EGF, TMEM225, BACH1, KHDRBS2, CCR3, TRIOBP, ZC3HAV1L, ADAMTS7, TGFBR1, ZNF821, CARHSP1, HSPB7, TRAF4, ELOVL2, MARCHF9, AMPD1, ALG10, AMH, TUBB2B, DCAF15, CPLX4, JARID2, MMP7, ZNF583, SMARCAD1, TACR2, TRIM67, CHFR, ONECUT1, CASZ1, KRT7, MATN1, INSM1, ERI1, GABRR1, TMEM82, MYOD1, STOX2, VCPKMT, DMRTB1, DORIP1, FAM227A, CATSPER4, GLB1L3, LAMB3, CATSPERD, CARM1, MAB21L1, TIA1, LPAR2, SLC6A14, SCUBE1, ZNF362, RAD54L2, PBX2, FRMD5, AOC2, WNT9B, POU3F2, TRPV5, TMEM213, ZNF827, FAM76B, RNASEL, CLDN17, SLAMF6, GNAT3, SLC27A3, PLEKHA8, NHLH2, TTN, DACH1, NOTCH4, TMEM239, OR8H2, TERT, SLC7A11, MSANTD3, OTOG, ITGAE, IRX2, DPYSL5, HOXD11, IL11, TNFRSF8, TOP2B, SLC17A4, NANOS2, LIN28B, LRFN4, INHBE, TBX19, BCOR, EZH2, FAM107B, C8orf89, NKX6-1, LIPT2, RPS13, HYAL2, CPVL, MYO7B, SACK1A, C5orf52, LDB1, ATP6V0D2, CORO1C, AKAP8, ZNF184, PCDHGA10, TTBK1, TGM3, PHF2, ZNF579, GBX2, ANO5, MAP4K4, TAL2, CDC50B, TTC28, GABRR3, ARHGEF33, PLCD1, KLHDC8A, GSE1, RSAD1, ATP8B3, RUFY4, ZFP42, DNASE1, NOXRED1, FOXO3, SMARCD1, ZSCAN21, EPHA3, SUN2, PCGF2, MARCO, ZAN, DPEP1, FAM89B, MICALL2, SSBP3, BLK, KDM2B, C2CD4D, WIZ, RNPS1, EHMT1, NEUROG2, XIRP2, FADS2, PLEKHH3, NKAIN1, TRIM71, YEATS4, ARID3C, COL22A1, ZNF208, FIGNL2, ARG2, LAT2, SPTA1, ZNF566, WDTC1, DYTN, CENPO, RPL15, ULK1, STX19, PXYLP1, SDC1, LAT, MBTD1, PTPRQ, ARMCX6, C3orf52, MIDN, SEMA4G, C3, CLEC4F, OR10A6, SPEF1, STAG3, SHKBP1, NUDT15, SLC2A7, ZBTB26, TXLNB, HDX, POU2AF1, GPR156, GSDMA, PRSS27, MT-CYB, FERMT1, SH3BP2, FCGBP, GFOD2, DPYSL3, CRABP2, CR2, CACNA1S, SLX4IP, MGAM, FABP12, IGSF9, CHRNA4, ZNF454, ZNF518B, NHLH1, ADRA2B, ZNF35, SIRT6, OR52L1, GLIS3, CUZD1, POLB, PIWIL1, CHKB, ISG20L2, B3GNT5, NASP, POLQ, FBXO46, NOVA1, SERINC2, SPAST, MROH2B, SLC9C1, USH1C, PARD6B, RNF39, TRPM1, FRK, TMPRSS12, C1RL, FCRL1, SMARCC1, PNLIPRP1, CD209, MT-CO3, TAX1BP3, ZNF623, ILF3, MAPK6, MED22, ANKK1, DHX34, SCTR, ZFHX2, OR1L6, DDX17, USP42, MORN3, PLA2G4B, YPEL1, MYC, MEX3D, MEIS3, TTLL8, SMARCC2, ZNF512B, ARHGAP28, POF1B, WDR72, ZNF618, MMP25, HAUS7, KDM1A, SETBP1, CLEC3A, CD96, NEUROD1, MT-ND6, RFC3, ZNF407, DDAH2, IL5, TMC2, MTFR1, PRRG4, LRP3, SSC5D, CNGA4, TAS2R1, SESTD1, CNGA2, PPIP5K2, WNT10B, POU2F1, PIK3CD, FAM50B, MLLT3, HEPACAM2, CDC25A, MAGEL2, UBE2U, ZBTB5, PSAPL1, GINS1, VPS37D, SCUBE3, LRFN3, RBM41, CAPS2, MROH9, DSG3, ST18, TEX44, PDZD4, MT-ND4, AGRN, LMNB1, SERPINA11, DBX1, STK36, SACK1G, PALB2, OR51I1, STK33, NCOA5, KCNJ15, RTBDN, RNF207, TRIM31, CABP4, UCK2, SDR9C7, MB, IGF2BP1, DICER1, CBLB, SLC24A1, KCNK18, ATP11C, ZFP69, OTOP3, RBM15B, GMIP, RBFOX2, SCN10A, RACK1, DPF3, ZFP57, RCOR2, REG4, SEC14L4, PRSS57, RTN4RL2, DMC1, TREH, ZNF628, MT-ATP6, RRH, THEMIS2, ACP7, CPS1, ATP6V0A4, ZBTB17, KRT39, EBF2, TMEM120A, ZNF253, KCNH8, FSCN2, KHDRBS1, SIX3, CACNG7, BRSK1, GNMT, GCKR, TXLNA, EOMES, ARID2, SMARCB1, NT5C1B, KCNV2, PLCB2, RAG1, PPP1R14B, ZNF710, STK38, PDE12, RP1L1, EXOC3L1, CEP78, KRT13, MT-CO1, RIMKLB, VANGL2, GPR137B, MACROH2A2, GPRC6A, EEF2, SRRM4, RUNX1T1, NXN, CERCAM, CLEC7A, AQP6, PLAGL2, SARM1, EPB42, MYCN, HYLS1, ADAD2, IRF6, ECT2L, MYL11, ZBTB8B, ZNF266, PRSS33, VCAN, EIF4A1, CAND2, PKHD1, INTS15, SCYL2, MT-ND2, KIF26B, LAX1, PANX1, ZFP2, PRKRA, GARIN3, IRX1, REM2, NHSL3, KDM5B, ZNF558, RBBP8, TG, TMEM26, SEPTIN14, RPL7, TRIM36, COA4, SYNE2, LLGL2, DOCK7, CDH2, BHLHE23, DCC, SLC34A1, DPF1, TECTA, CBFA2T3, MS4A15, MUC5AC, GRK1, RPS10, DACT1, TTC24, FGD4, INA, DDX39B, ITGA10, PROB1, FZD8, MT-ND3, GIPR, SLC23A1, IDH1, TAFA4, P2RX2, AFP, TSPAN11, SLC13A1, NMRK2, TP53BP1, LMX1A, PLEKHG2, THOC6, RNF44, CXCR4, CCDC63, ACAP1, ARK2C, DYDC1, DCHS1, DNMT3B, SPATA46, POU4F1, ZNF521, TCF7L2, DSC1, PRSS8, GPSM1, CABP5, PPP1R37, FUT2, GRAP2, CLDN19, RNF225, MT-CO2, SMARCE1, TMPO, CNGB3, FOXA1, ZNF627, PPP2R3A, RAF1, G6PC2, CCL28, ARMC10, BARHL2, DISP1, DUSP4, MTCL2, NXPH4, TGIF2, L3HYPDH, CCDC116, GPATCH3, GRXCR2, GPC2, MXD1, TGM7, GLYCTK, SANBR, SLCO5A1, VAV2, PPP1R18, TEDDM1, FZD3, MYO16, E2F7, WFDC9, TREML2, CHMP4C, NOVA2, PAFAH1B3, RPS26, SIM1, KLHL35, PHF21B, ZNF385C, ZFTA, CBLN1, RASSF7, ENPP3, DPPA4, BACH2, SHOX2, ADAMTS19, IFNLR1, ELAVL3, TOX3, ZC4H2, SBK3, UNK, DEAF1, RPL18, CACNA1F, PPIL1, DKK1, MVB12B, NLRP14, C19orf81, ENAH, FBLIM1, FGF18, UBE2D1, NNAT, IL22RA1, PYM1, HIC2, SNRPN, BAHCC1, VASP, KLK7, IP6K2, GPRIN1, GSC, CA1, ZNF395, SH2D3C, DNAH2, DNASE1L2, ABHD17C, TUBA1A, SBK1, LOXL4, SCRT2, EPB41L4A, GUCA1A, H2BC11, IGF2BP3, JUND, UBASH3A, STRIP1, GPR161, RBM6, ROBO3, ITPRIP, TGM5, RBPJ, ANKS1A, NRK, AMER1, TNRC18, FAM228A, CCDC38, TRIM24, ITPKC, OR6C74, LBH, MTF2, PSD4, OTX1, CCDC27, CLMP, NPHS1, CCDC28B, OAS3, CDCA4, RPL21, UBE3D, SOX11, ZNF664, EPB41, MYLK3, TIGD3, ZNF219, PLXNB1, ZNF22, TNPO1, TCF3, INSRR, PRSS38, POSTN, SH2B2, AGTR2, ERN2, PTPN1, STK40, FAM222A, OTP, TP53INP1, TNFRSF4, TMEM229B, APC2, DACH2, ROBO1, TMEM236, CTBP2, NLRP6, MEIS2, KPLCE, KBTBD12, PATZ1, NFIL3, KCNH4, GDF6, PPP4C, SLC17A6, ZNF652, SLC25A43, RGMA, KLKB1, SLC5A9, KLK4, BCL2L1, RBM4B, ZNF3, CES4A, EBF3, BTBD7, HOMER3, SH2D2A, DPEP2, ZBED3, TSEN54, TNRC6C, FGA, MYOM3, SLC30A2, RNF223, GPHB5, CEP170, ITGAX, FAT4, CCDC142, H2AZ2, MAP3K13, CRMP1, TNNT3, CCR6, ZNF653, MYOCD, PXDN, EDEM2, NR5A2, GADD45A, BEND5, IGF1R, LIPC, SIPA1L2, BARHL1, WNT16, KLF11, ADGRG1, ELAVL4, FBXL19, CELSR3, B4GALT7, LIN9, SOST, DOK3, HOXD1, PAQR3, HNRNPDL, MARK4, ARHGEF10L, NAPSA, RBM4, FAM170A, HOXB1, VPS37B, AIPL1, RNF138, ZFHX4, MYB, NIBAN3, ACVR2B, FAAP100, SLC45A2, PLA2G6, ZBTB34, SIX1, CHRNB4, CDCP1, TEX28, BRD3, FSIP1, RHEBL1, FTCD, KCNA10, ZSWIM4, RBM38, ZMIZ1, GATA2, ZBTB6, FOXP4, CNPPD1, LEF1, MYEF2, ZSCAN2, IGF2BP2, RAB25, MKRN3, RBPMS2, NUAK2, NUP210L, SPATC1, RHOBTB3, LCK, EPS8L3, ZNF668, FUT4, ANO8, PCDHA9, PRKX, GALNTL5, KRT19, DLL3, F2R, NYAP1, SH3BP5, GPR149, TFAP2D, PCDHGA2, IGLON5, ISLR2, FAM227B, MEX3A, SLC4A11, QSER1, KCTD15, PHC2, TYRP1, ZNF8, MOSPD1, TULP2, HEATR9, SCN3A, PAH, SPEM1, CELF3, EBF1, ARV1, TMPRSS11A, RP1, MFAP2, AADACL2, ALDH18A1, CEACAM20, ALX1, FOXN4, BAZ2B, PCDHGC3, NR2F1, SEPSECS, SFN, TRIM60, WNK2, CD1D, MDGA1, GLIPR1L2, UBN2, ALPK1, M1AP, TMEM163, NR6A1, TAT, ZNF697, SEMA4C, TRIM42, OASL, MACC1, HLA-DRB5, CSNK1E, PRSS41, NATD1, CPB2, BDKRB1, NANOS3, ZNF292, MYH15, PCDHGA7, NFYA, SAV1, FOXD2, ZNF282, KRT84, NLRC3, PRDM9, ADCY10, POU6F1, LRRC56, ASIC4, PSMB11, CYB561D1, BRWD3, DUSP9, ARHGAP33, DISC1, MYBPC3, ZFP82, NLE1, MYO15A, MED12, DYRK2, OR2V1, DPP3, CYP26C1, CAPN12, SLC18A1, SOX12, CHST8, RAD21L1, TLE6, CACNG8, ALPK3, ALDH1L2, ZNF786, MATCAP1, PGAP3, FRMD4A, ONECUT2, ARL5B, RNF24, TGFBR3L, IL36R, MT-ND5, CNTN5, HNRNPH1, PBX3, RTN2, TRIM10, GPX5, ZSWIM6, TCF23, DPYSL4, C16orf86, TTLL4, PFN3, RANBP10, ZBTB46, HES6, SCRIB, GREB1, MC1R, N4BP2, STRC, NOBOX, CELA2A, TEAD4, VWA7, TNS4, MAD2L2, TMPRSS13, CASP2, NEIL1, MNT, TLE3, SLCO1A2, ADGRL2, ITGB7, EVX1, TMEM39B, IL21, PLXNA3, CCT6B, ADAM8, MEP1A, STPG2, ZBTB8A, KCNG1, NR2F2, H1-8, OTOGL, LGALS12, CCDC70, PARD6G, PTK7, ZNF316, STMN1, PRR22, NKX2-4, SOBP, VWCE, KIAA1549, RGMB, TEX55, ZNF423, SRGAP1, BANP, CTNNA2, ESPNL, PTPN7, SSH1, ACOT1, DCLK2, NECTIN2, FAM229A, DXO, CCDC178, FBRSL1, PCDHB11, ZKSCAN1, USH2A, ADTRP, CTSE, AMBN, TSTD1, CCDC40, GATA3, ARTN, SH3YL1, ACTG1, APOH, MYLK4, CTRB2, MLLT1, MYOM2, DBNDD1, NOXO1, RPUSD2, C1QL1, ZBTB12, SCNN1G, ZNF609, RNF122, LRTM1, LIMK1, NLRP1, SKIDA1, ADGRF3, STAR, GPX2, LPIN3, CABP2, PIAS4, TLCD3B, BCL9, ZNF397, LHX1, CARTPT, TCP11L1, TMEM132A, BEST2, DDX4, ANKRD54, GTF2IRD1, TMTC2, GPR21, NR4A2, PHIP, UBALD2, OBSCN, KLF14, HOXD13, UBAP2, GMEB2, UNC5CL, CDC42BPG, LRFN1, CHD4, PCDHGA1, SUCNR1, PRDX2, ZNF383, HELT, ZP1, KDM6B, OR5T3, LRCH2, SALL1, DLG5, POU3F4, ABRACL, FBF1, BIN3, BBC3, BMP7, MSI1, TP53TG5, SHD, PFKFB1, FFAR2, DCUN1D3, SAMD14, SLC4A7, LMNTD1, AUTS2, MRGPRD, RAP2C, MT-ND1, FRAT2, SPAG8, TNFSF8, ATAD2B, BHMT2, ZNF503, STK31, SPMIP4, SPNS3, EMX2, TNK1, NOL4L, SIT1, RPS20, SPSB4, RNF152, QPRT, OPN4, NPM3, TAS1R1, SLC22A15, SAMD7, THSD7A, METTL13, ARL6IP6, KRT5, PLGRKT, APEX2, ZNF496, MAP2, SYNCRIP, ZSWIM5, TUBB, HNRNPAB, DPYS, KCNRG, SP6, FAM217A, RNF38, CCNJ, MYOZ3, LRRC4B, DCST1, RAD51B, GFRA3, LCORL, ZNF691, PM20D1, ANKRD13B, NREP, ACIN1, C1orf94, CNTROB, C1QL4, HSF2, ERH, ZNF319, SLC7A6OS, OR2AG2, VASH1, PPM1J, UNCX, SCAND1, HTR2B, PYCR1, CKMT2, SCRT1, SLC29A4, SH2D7, LIPH, LRRN4, TUBB6, DENND2A, PLXNA1, YBX1, CIROZ, FBP2, EPHB2, SRSF4, BTNL9, CYTH2, AGO1, SLC12A7, IAPP, ZNF711, TOP6BL, ASXL3, ASB10, KIF26A, KDM4A, STC2, COMMD3-BMI1, CRB1, ZNF334, ZNF689, GADL1, PHOX2A, NKIRAS2, OR4E2, DLL1, LRP2BP, DBF4, ABCG8, MEI1, TES, CLIP2, NCBP3, CXCR6, HOXA1, CPT1B, ICOS, ANKMY1, ABCA4, MYH4, AFAP1, SPAM1, SH2D4B, SWSAP1, FPGS, RUVBL2, NUGGC, IGFBPL1, ST8SIA2, GIPC3, SLC9B1, UBE2I, KNCN, IQCF5, CLASP1, CCDC150, AMOTL2, SPTLC3, KCP, HMGN1, EIF4EBP2, PITX2, RAI14, MT-ND4L, PLEKHD1, CCDC88C, KMT2B, RPS19, ADAMTS14, CACNA1H, CBX2, UBTD2, FIGN, DRAXIN, CSK, UBXN7, TNFRSF13B, MIXL1, CAMSAP3, DNAJC22, NRF1, EFNA2, WSB1, EPGN, ANKS6, ZNF358, PHF21A, STAB2, GRAMD1A, SERPINB7, H1-10, KDM8, ARL10, ZIK1, PODXL2, ARHGEF5, ADH4, DHX9, BFSP1, LIMK2, SEPTIN1, TBPL1, NTF4, EN2, PPP1R1C, FNIP2, PRR14, IRF2BPL, TM4SF5, GPR141, TAF4, CKAP4, ZNF629, OR8K3, WDHD1, IGSF5

Column: 41380_2022_1621_MOESM2_ESM.xlsx-S1-gene_sets-Oligodendrocyte_Precursor
Caption: All **1**  Supplementary tables
Genes (1594): NEMP1, NCAPD3, ZNF496, SELENOM, NFKBIE, UXS1, DUOX2, TGFA, TRIB1, CPQ, PPM1D, PABIR2, CD276, ST14, ATP6V0E1, SLC22A23, MYO10, SPATA13, DBI, PTPN14, TTF2, NAA16, ST3GAL6, GRTP1, PTGFRN, OLIG2, C1orf21, TOPORS, LPAR4, SOX10, EDNRA, FGF5, CCM2L, ATAD5, MORC4, SIK2, TM7SF3, CHST7, CNKSR3, SLC35G1, CYP4F3, TLN1, CENPP, ANKMY1, NATD1, C11orf96, NRF1, PPP1R14B, LOXL4, LY6G6D, ABHD4, TMBIM6, CCNL1, RAB20, ST6GAL1, FANCI, LOXL3, NEU4, DIAPH3, SELENOK, GRB7, SSTR1, LPAR3, KIF15, NFIB, HELLS, CD69, STAC3, SLC12A4, NXPH1, FRMPD1, HIP1, POU2F1, SAMTOR, GUCA1A, TMC4, ZCCHC24, EBF4, EGR1, TELO2, PRICKLE3, RCC1, C1QTNF5, COL11A1, CDC14A, C1orf74, SKA3, LPCAT2, ZNF692, PYCR1, HMOX1, ASPM, AKNA, RUNX3, FOS, KCNH8, FAM209B, MAPK7, SELENOF, DDX60, EGR2, PAPSS1, MIF4GD, PHKA1, PLD1, P3H2, GPLD1, JAG1, RAB25, PTGIR, NRM, AXL, ZKSCAN3, CTF1, DNMT3B, SLC6A19, TRAF1, UHRF1, SLC68A1, SCPEP1, PIGO, CARD11, PER3, VGLL4, MFSD1, BCAN, IL15, HGF, LRIG3, UNK, PMEL, PHLPP1, SPATS2, GHDC, NACC2, DOCK10, PLEKHN1, DNAH5, TMEM200B, SVIL, KCNJ10, AKAP8, ERI1, PKMYT1, C3orf62, PHLDB1, TRIM68, SRPX, MEOX1, IL18, HRH1, S100A6, DDHD1, SLC25A15, EVC, SPEM1, STK32A, CCNT1, PRRX1, TMEM98, TMEM144, MYOM1, KDM3A, RASSF10, SOX5, CIMAP2, TCF4, SPR, ANO5, SH3D19, MKNK1, NMRK2, ECI1, ATP6V1G3, TMEM88, ATL3, RHPN1, PCOLCE2, SLITRK1, KLHL25, RAB8B, ZNF395, SERINC5, DTL, IL1RAP, ETV5, CALCRL, TNPO1, PRR11, NF1, FZD4, PKN2, SERTAD2, SELENON, CDC45, PDLIM5, TFEB, NR4A3, SLC25A45, SCLT1, SLC9D1, SLC13A5, LONRF3, PTPRE, TPH1, ADAM17, RHBDF1, GALNT10, CCBE1, TJP2, TSHZ1, SEMA5A, SOWAHC, ZHX2, ENDOU, TMPRSS7, SYCE2, E2F1, LIMA1, C17orf58, ECT2, AQP5, C1QL2, RSU1, DNASE1L2, ARNT, PARP12, TMEM176A, CLSPN, SPRY1, QKI, CPAP, MANBA, MYB, PML, YES1, MCM8, TXNDC12, GRIK4, CKAP2L, CDH20, ZNF704, FBXO5, PCMTD2, RNF144B, CDC73, PTK7, CYP2J2, CPNE3, LRRN1, ARAP1, GPD1, DENND4C, DISP3, TERT, KIF14, SSPN, PLEKHF1, RBM43, MATN4, CP, GLIS3, FCHO2, QSER1, GSX1, DMRT3, FBXO7, ZNF2, FZD8, FCHSD2, RFTN2, MASTL, MYLK3, FUT7, PRRT4, ASAP3, MEI1, RARG, KIF19, COL16A1, ASIC1, LINGO3, SYCN, GAS1, GSTK1, NR2E1, RECQL5, PIGN, ARRDC4, NCKAP5, SNX1, NUF2, NEURL3, SIRT1, SPPL2B, RNF144A, HES5, COBLL1, ZSCAN2, SAMD3, TNS3, CEP85, CA8, MIA2, GPER1, CDC42EP5, NAT1, HPS5, SPIDR, PRRG1, DEK, OR2B11, CACNG4, TAGLN2, OLIG1, VEZF1, GNG12, SYNE4, PLCE1, GABPB2, TASOR, EDNRB, RIN2, PIAS4, TGFBR3L, DMC1, NKAIN4, FBXO43, CDK5RAP2, BMP7, MOV10L1, EFS, ABHD2, MRO, TRIL, TAFA4, PELO, MYOD1, ZNF579, TPX2, VIPR2, MARK2, SGSH, TRAF4, CSAD, MYBPC1, HEPACAM, MIS18BP1, ZNF276, LHX2, PCSK6, LNX2, CDCA7, RIGI, ZFP36L2, PALB2, SLPI, PPP1R15B, ITGA8, NCAPD2, FEN1, PLEKHG3, CCDC18, PPFIBP1, LRR1, NOTCH1, IRF1, LTBP3, ITGAX, RECQL4, PHLDB2, NT5E, INPPL1, MBIP, GRID2, RCN1, PLEKHF2, ADORA1, EAF1, NAIF1, CLK1, LRRN4CL, PLEKHA2, PKHD1, TLE2, EPS8, ZBTB40, TP73, SLITRK3, LAYN, KRT1, MBOAT1, DIO2, FAM229A, KRCC1, KDM8, SOCS3, PYM1, CDKN2C, WDHD1, PPP3R2, IGFLR1, ECHDC2, CYP3A7, NPEPL1, SGK1, LBR, SLC7A6OS, ERBB3, TDRD7, SAPCD2, CHST3, GINS3, SNX22, TMEM238, UTS2R, S100A3, IER2, CCDC70, UTP14C, ZNF488, PCLAF, APOL6, CASP2, PGM5, GPSM2, TG, CHEK2, NR4A1, MTNR1A, TIMELESS, TRIO, HIKESHI, SHROOM1, IKZF2, PIM1, NCAPH, OPLAH, PCDHGB4, IL17RA, CREB3L2, COBL, MMS22L, GJC3, SLCO1A2, EPAS1, UBE2T, MNMIP1, SLC38A3, SIPA1L2, RBBP8, NKD1, TFPT, SAP30, FRMD8, HAPLN3, MDK, DGKA, CEP97, LGALSL, BTD, SNX18, CASK, HAUS6, HADHA, IKBKE, CR2, COL9A2, AMZ1, AGBL2, DPF3, ITPKB, PLPP4, S1PR2, SOX2, CAV2, ISG20L2, E2F8, GPR17, MCUR1, CRKL, CACNG8, DBX2, MPZL1, DSN1, DOCK1, TOB1, GAS2L3, VSX2, PYCARD, RHOC, USP24, ZNF219, P2RY14, REV3L, CSMD2, SPRY2, GPT2, SPMAP2, WDR62, FADD, INHBB, RP1, GPR155, BRCA1, TMCC3, SHC4, SDF2L1, CYTIP, P2RX7, CYB5R2, PTER, KIF26A, DMRTA1, LRCH3, PIF1, MKRN2OS, RNF43, SOX6, AURKB, C9orf50, CNTRL, SLC25A37, CRYBG3, ANTXR1, MREG, TIMP4, WNT7A, SELENOO, BHLHA15, S100B, SEMA3D, WFIKKN1, UPF1, PARPBP, GFPT2, S100A16, SLC25A30, CAPS2, DUSP6, RNFT1, SKA1, PREX1, TNFAIP6, CADM4, RTKN2, RAD54B, EXO1, HCST, ARHGAP31, PGPEP1L, CENPH, NGF, SLC16A4, TMEM100, CLN6, KIF11, CCNA2, PRKAB1, PRIM1, RIN3, FZD9, PGAP3, C2orf69, NUMB, PCDH11X, POMT2, CLIP2, POLE2, ERF, CNTN6, CKAP2, RAB34, ZMYM1, ZFX, MYC, SCN10A, DCAF12L2, CPLANE2, ALMS1, CDC42SE1, SCUBE3, SLC2A9, SDC3, GPR171, DISP1, EPS8L1, SALL3, NECTIN2, CDCA2, SRPK3, TIFA, HSPA1L, REP15, CD7, PEAR1, RGCC, TMCO4, TNFRSF11B, FANCB, DOT1L, CCL22, AFAP1L2, PTPRJ, SOX21, FDXR, IL22RA1, POLA1, NSL1, FBLN7, SLC36A3, EOMES, CSGALNACT2, COL20A1, KMT5B, STON1, APBB1IP, BRIP1, C5orf52, GSAP, LHFPL2, CSMD3, IKZF5, DTWD2, ACE2, POLQ, ZNF454, TRAF6, MMP2, B3GAT2, CCDC88C, BRCA2, SPC24, RAD51AP1, PRKCQ, FAM114A1, ASCC2, TP53INP1, SULF2, KANK1, RHOBTB3, VWF, PCF11, ARSB, ERMP1, B3GNT7, CENPK, KMT2D, GIT2, TUBE1, IGSF21, WIZ, UBASH3A, MYBPH, PRRC2A, CARMIL1, VEGFA, NOTUM, GRK2, MTSS2, ZNF287, CHADL, HEXIM1, PRKD1, MEGF10, QPCT, TST, RASL11A, FFAR2, MSRB3, NCOR2, ITGAV, SLC25A29, AP2A1, SCEL, PLPPR1, FOXN4, DNAJC17, NEK8, TACC2, GAREM2, HEY2, TRIM59, PPP4R3A, TMEM132B, LTB, FERMT2, PROX1, FHIT, ADAM12, OSMR, PSMB8, FSHB, CREB5, LRRTM3, SGPP1, MPDU1, ARSK, TRIM21, RNF180, FAM89A, MYCN, SYTL5, OGG1, TICAM1, CDC6, ADM, AKAP13, SLC71A2, RAPGEF3, C1QL1, TLE6, CNTN1, SEPTIN10, CHST6, GRK3, ERCC6L2, ADAMTSL3, HYAL3, GPX8, GZMM, PCDHGC3, BMP1, FRMD6, LAD1, ZFP57, LTBR, PCDHGA8, FBXL13, ARRDC3, CDK2, PLSCR4, GM2A, EDEM2, IGFBP3, MKI67, KIFC3, APOBEC3B, ACAP1, PTPRZ1, DUSP16, JUNB, PSTPIP1, PTPN21, GMNN, TAP2, LRP2BP, PDE4C, CSPG4, EZH2, E2F7, SREBF1, PPP1R3B, FUBP3, MRS2, ACTMAP, SS18, SNAI2, PCDH1, BAK1, SERTAD3, FAM181B, KNL1, CREB3L1, OSTF1, P3H3, INTS13, FGFRL1, SLC22A13, IL17D, C2orf72, METTL8, MOB1A, PLCD1, DDR2, STAT3, JCHAIN, THSD1, PKD2, E2F2, PRKD2, NPTXR, NPC1, GLCCI1, RNPEPL1, MCM4, ABCG1, MAP3K8, CYP7B1, CMTM3, ARHGAP9, TIRAP, TIAL1, INCENP, THBS4, H2AC12, MCM5, MDGA2, POFUT3, SLC1A1, LNX1, SUSD5, ALDH16A1, WSCD1, MCM10, CFAP47, BCL6, VSIR, RLBP1, STOM, ITPR2, PPP1R18, MIDN, WIPF1, HELB, LRP10, CDH6, SLC43A1, TMEM176B, MCM3, MARVELD1, HLA-DOB, KLHL33, SH3BP4, SPDYA, NEMP2, C4orf46, KAT6A, NEIL3, CHEK1, PCDHGB7, SCFD2, SERPIND1, RRM1, E2F4, ADAMTS1, DMPK, PCGF1, CYP2U1, HJURP, ZEB1, SPOUT1, HOXA7, ITGB8, MTARC2, ANTXR2, FAM117A, BMP4, KCNK7, LMCD1, EHD2, CNGA2, FYN, CTDSP1, CHTF18, OR4E2, BRWD3, DUOX1, CPT1B, PLEKHB1, SH3TC2, CBR3, GADD45G, SRSF6, CROT, MFSD8, TTK, TMEM86A, FGF11, LRP1, GNAT2, SIRT2, LTBP4, GAB1, PLPPR5, CH25H, SAPCD1, ANKLE1, NADSYN1, DMRTB1, MAD2L2, CSNK2B, PPOX, KMT5C, COL27A1, BFSP2, LTBP1, RGS18, ANGPTL1, FIRRM, SPPL2A, GALNT3, HOXB9, FLT3LG, SPRED1, PPP4R1, LRP1B, PPWD1, RFX2, STAP2, TCF19, FXN, EVPL, HIP1R, NINJ2, ELK3, CIART, MKS1, RBM20, BCAM, ZSCAN20, METTL5, HMMR, STIL, ZNF546, ASL, FAM111A, SOX3, USH2A, CHDH, H1-8, SLC35B2, CCDC170, ZNF503, ADAMTSL5, SELENOH, POU3F3, PAK4, RMDN2, MMP15, GPR37L1, RIBC2, DNAH10, ANKRD11, MFSD2A, ETV4, IL15RA, FOXM1, OMA1, ANKRD28, MIGA1, MTHFD1, CCND3, TOB2, CASP7, CCDC134, EPHB3, OTOP3, RAB31, NFATC2, TMEM252, GAREM1, ASCL1, SNX9, JUND, TRIM25, RAD18, RHBDL2, SPIN4, NPFFR2, ZWILCH, MAFF, GEM, PRKG2, MTAP, ATP23, FAM47E, NEURL2, PHLDA1, XYLT1, IFIT2, EGFL6, NLRP6, SFXN2, MXD3, TMEM121, SLITRK2, EID3, LUZP2, ACP6, NKD2, CENPM, PTTG1IP, RASSF2, CTDSP2, NANOS2, OSGIN2, PCDHGA6, BOC, DNAH11, CASKIN2, DLL3, RDH12, LENG8, ABTB2, C19orf67, TRPV4, CRYL1, POGLUT2, MTFR2, GLTP, PCDHGA1, SLC9B1, MYH2, MTMR10, CARNMT1, CEP76, PID1, CSK, CELA1, FOXG1, EML3, ACAP3, SYDE2, SORBS3, EXOC3L1, EYA1, CHST2, FLOT2, BAMBI, SPSB1, TEX261, HAUS4, SHMT2, NAXD, ARHGEF26, SMC4, LRP5, DENND2A, ZNF367, TNFRSF19, ALDH4A1, NKX2-2, VCAN, GOLIM4, PPP1R15A, SELENOS, TARBP1, PRDM5, CLIC3, CHST11, GDPD4, F3, TROAP, SLC12A9, KLF4, PGCKA1, NEK2, HENMT1, ZNF354B, MSI1, MMP14, BATF, CCND2, POLD1, MIGA2, LAIR1, IQGAP3, PRDM9, FIGNL1, S100A1, ALDH1L2, BCAS1, MRPL58, ZBTB2, POLG, DSCC1, RELL1, CSPG5, ACP7, STARD6, BCO1, ADRA2B, NFATC1, REEP3, NXPE4, CHAF1B, ZNF830, ALG12, LYN, STYX, MLPH, DPPA4, UNC5C, PRR36, TLCD1, RACGAP1, FADS2, ARHGEF19, DHDH, ESPL1, USP40, ARID3C, TINAGL1, EIF4EBP3, RTKN, LGR5, FLRT1, S100A4, HSD17B11, CDON, HFE, CSGALNACT1, MATN1, UBE2S, LIMS2, SCRG1, ZGRF1, BRINP3, RBPJL, LAMC1, DDIT4, DLL1, MMP16, CC2D2A, ITGB7, MCM9, CRHR2, ZMYND19, SCAMP2, ZNF773, ASF1B, CEP152, GASK1A, AIF1L, JMJD1C, SPRY4, DPY19L4, GAL3ST1, ESCO2, NLGN3, TJAP1, DNMT1, ASRGL1, GAS2L2, MCM6, DCT, BICC1, RRM2, CPXM1, WDR76, ADAMTS18, PCDHGB1, RNF225, CCDC78, ADA, MFGE8, MDC1, SP6, PRKD3, HFM1, BUB1, CCDC57, SCRIB, SYDE1, KLHL36, CDC25C, CHPT1, H2BC15, SCRN2, SPON1, NAPRT, LRRC1, AGPAT5, SOCS1, SAP25, TEPSIN, KIF13A, PCSK7, FSBP, ZC3H3, SIGIRR, MTBP, SLC24A1, RBL1, AMIGO3, PDE6C, PODN, TMTC3, ELF1, TAP1, CHAF1A, ADH1C, EXT2, TRADD, NFYA, INTS14, CTSE, NCAPG2, ATP8B1, H2AC7, SLC34A3, MTA3, PSTPIP2, DUSP9, MTMR11, LENG1, DCLRE1A, ITGA9, SETDB2, SLC29A1, COL5A3, NMI, GALC, SRF, SEMA5B, KIF20B, PDGFRA, RNF135, PSRC1, NIM1K, POLE, PKD2L1, SLC44A1, FKBP15, DMBT1, TNFRSF1A, ELFN1, FANCC, PDZRN4, MMD2, ZFAT, C1QTNF6, SP2, CCND1, MTCL2, KCNK10, QTGAL, DPYD, EPHA2, ERCC2, MYRF, ACOT2, HOXB8, MYD88, ZFTA, ASTN2, SEC14L2, TMEM243, ZC3H7A, RAVER1, SMTN, TICRR, HROB, G2E3, HNF1B, PGLYRP1, ZNF213, LRRTM2, ABCB4, DSCAML1, CARMIL3, STRC, CAV1, NAV1, TMED5, ZFP36L1, ODAD1, EMID1, SMPD2, TJP1, ZNF653, MB21D2, MGAT5B, MEGF11, PER2, KCNJ16, MICAL1, PRR19, PCDH15, DDX39B, SBSPON, AMOTL2, SOX13, SELENOI, GPC5, G0S2, ADAMTS10, MAP3K1, MALT1, IL17RD, RNF216, CDKN1B, ZHX3, BTBD16, COL11A2, TLR5, NUP210, CD9, TOPBP1, CABP4, LRP4, CDK2AP1, SHCBP1, FRZB, TNFRSF4, PRSS41, C1QL3, TYW5, CUEDC1, ZEB2, MAN2B2, ZNF462, SH2D7, VAV2, ATP1A2, SWAP70, IFITM2, NFKB1, RASL12, PCDHB15, NPHP3, HDAC10, JAM2, KREMEN1, GPR146, B3GLCT, TOR1B, UBL7, EPN2, ATP13A5, RAB23, ARHGAP11A, ZNF362, NCKAP5L, TNFRSF13C, NECTIN4, KCNRG, NCMAP, ABCA1, GPR173, MCM2, IGSF9B, IL2RG, CDC42EP1, NFKBIL1, TNR, ZBTB39, MYO15A, REEP4, EFNA1, RUVBL2, DNMBP, UGGT2, SLC35F2, SLC44A2, TBC1D31, AMPD3, CALCOCO1, NAB2, CD2AP, TSPAN12, CHD7, MYO19, SERPINE2, KIF18B, NHSL1, PKDCC, RBM38, KCTD4, OLFM2, UNG, ABCA6, GRID2IP, HTRA3, ADAMTS9, DRAM1, RINL, ABCD1, PLPP3, SLC22A5, DYDC2, H2BC3, RAMP1, PCDH20, ANGPT2, LRATD2, ENKD1, FOXO4, WDR90, PDPN, SHCBP1L, KIF7, NAT10, SGPL1, PCDHB5, BEX3, SLC9A9, ZNF521, SASH1, LIMD1, NFIA, CRTC3, BSX, CBFB, RING1, CXCR4, RAP1GAP, METRN, CHRDL1, PACSIN3, ZNF416, RBAK, BDKRB1, SELENOW, SLC7A10, SUCLG2, CFTR, PDZD2, CCDC62, SNX33, SLC35F1, FMNL3, PCDHGA11, GRIN3A, UHMK1, VCPKMT, USP51, GIMAP1, SMOC1, MARCHF10, SMOX, PPM1N, OMG, GATM, MAZ, SOX8, ELFN2, TOP2A, LMNTD1, PLOD2, DEUP1, GPNMB, PIGM, SLC39A14, ZNF169, LPAR6, COXFA4L2, FBN2, TNFSF12, COL9A3, LINGO4, AEBP1, COL10A1, BARD1, FOXN2, BRICD5, NLGN2, SEPTIN8, ACSS1, PLLP, PRUNE1, PLXNB3, DIPK1C, NMRK1, SLC26A2, LBH, EOGT, UGDH, DNA2, GAS2, ALS2CL, FRMD7, TEDDM1, SLC2A12, MCIDAS, ACKR3, FAM228B, CDT1, ANKRD44, ZFP69, CDO1, KCNIP3, ASPSCR1, CAND2, PLA2R1, TOR4A, PELI2, TGFBRAP1, FOSB, FAM221B, AKAP19, CFAP184, GPX7, DUSP10, PBK, ZNF516, APLF, P3H1, SEBOX, KIF4A, PRDM10, MEPCE, TNFSF13, ACCS, ADAMTS6, NR1H2, CDH26, FANCA, VANGL2, ZCWPW1, COMMD10, ATAD2, H2AC11, ATR, SLC46A3, CENPI, TCF23, KLHL5, TIPARP, PTX4, DSCAM, HSPB1, H2AC15, ARL2BP, TBC1D8B, SELENOT, RASA3, PNRC1, ADAM9, SLC25A43, DUSP15, AIM2, NDUFAF8, CCHCR1, ORAI1, RTP4, ANXA4, HES3, PXDC1, GUCY2F, C1orf226, CMTM4, POLG2, SLC10A7, CIC, MCM7, ARHGAP22, BCL6B, TMEM138, PRSS23, GINS2, MYT1, LDLRAD3, SERINC4, IFFO1, HAS2, S100A13, WFDC1, SPSB4, LRGUK, RHOB, FA2H, UCP2, KBTBD8, TBC1D5, DAPK3, GTSE1, NEDD1, SAMD4B, NOXO1, SHMT1, JAM3, TMEM255B, MELK, DOCK9, SI, PLCB3, RRAD, JUN, HUS1, FARP1, CD302, TOR3A, GRID1, LHFPL3, ALPL, CDCA7L, SIRT7, DDX11, AVIL, TRDN, ANPEP, PRTG, SERTAD1, TMPO, INTS6L, PTPN20, BLOC1S3, ADORA2B, NRARP, SYNE2, STARD13, GBP4
